Paper: PMC9351622
Source: Rummagene, which extracts columns of genes from supplementary tables. Genes are given as human symbols even where the study used another organism, and not in the table's order.

Column: DataSheet_1.xlsx-Sheet1-TLR1
Caption: clusters. This yielded 319 overlapping genes that were defined as true DEGs (Figure 3D, **Supplementary Table 1**)  The name of 319 immue-related DEGs  Click here for additional data file
Genes (199): A2M, ACKR1, ACKR4, ADA2, APLNR, APOBEC3A, APOBEC3G, APOD, AQP9, ARTN, B2M, BMP7, C3, C3AR1, C5AR1, CCL11, CCL13, CCL17, CCL18, CCL19, CCL2, CCL21, CCL22, CCL24, CCL3, CCL4, CCL4L2, CCL5, CCL8, CCR1, CCR5, CCR7, CD14, CD1A, CD1C, CD209, CD247, CD3D, CD3E, CD3G, CD4, CD40, CD48, CD70, CD74, CD79A, CD79B, CD86, CD8A, CD8B, CHIT1, CHP2, CIITA, CMKLR1, CRLF1, CSF1, CSF1R, CSF2RA, CSF2RB, CTLA4, CTSG, CTSS, CX3CL1, CXCL10, CXCL11, CXCL12, CXCL13, CXCL9, CXCR2, CXCR3, CXCR4, CXCR6, CYBB, DHX58, DUOX2, EBI3, EGFR, ERAP2, FAS, FCER1G, FCGR3A, FGFR4, FGR, FPR1, GAL, GAST, GBP2, GMFG, GNLY, GZMB, HCK, HCST, HFE, HLA-B, HLA-C, HLA-DMA, HLA-DMB, HLA-DOA, HLA-DOB, HLA-DPA1, HLA-DPB1, HLA-DQA1, HLA-DQA2, HLA-DQB1, HLA-DRA, HLA-DRB1, HLA-DRB5, HLA-E, HLA-F, ICAM1, ICAM2, ICOS, IDO1, IFIH1, IFITM1, IL10RA, IL12RB1, IL12RB2, IL15RA, IL18R1, IL21R, IL2RA, IL2RB, IL2RG, IL32, IL33, IL36B, IL3RA, INPP5D, IRF1, ISG20, ITGAL, ITGB2, JAK2, KDR, LCK, LCP2, LGR6, LOC102724971, LTB, LTF, LYZ, MICB, MMP12, MSR1, MX1, MX2, NCOR2, NFATC2, NMB, NPR3, NR1H3, NR4A3, OAS1, OASL, OSM, PDCD1, PDIA2, PLAAT4, PLXNC1, PML, PRF1, PSMB8, PTGDS, PTHLH, PTPRC, RAC2, RAC3, RASGRP1, RIGI, RSAD2, S100B, S1PR1, SAA1, SAA2, SECTM1, SEMA3B, SLC40A1, SPINK5, STAT1, STC2, TAP1, TAP2, TAPBPL, TEK, TLR3, TLR4, TNFRSF10D, TNFRSF14, TNFRSF1B, TNFRSF4, TNFSF12, TNFSF13, TNFSF13B, TRIM22, TYROBP, VAV1, VCAM1, ZAP70
